Gene lists read by software from the paper's tables and supplementary files (Rummagene). Names were converted to human gene symbols, whatever the organism studied; row order is not kept.

Genes (5): C3, C4A, C5, C6, C7
Column: arm-2019-43-1-62.nxml--Initial_NLI
Caption: and 25% (5 subjects) in controls during the follow-up period without any statistical difference (**Table 5**)  Changes in the NLI in control and rTMS-treated patientsC3Control groupC4C5C6C7TotalrTMS group

Paper: PMC6409668
